Paper: PMC9277482
Source: Rummagene, which extracts columns of genes from supplementary tables. Genes are given as human symbols even where the study used another organism, and not in the table's order.

Column: fbioe-10-865545.nxml--Target_Gene
Caption: Reverse Transcription Kit (#205311, Qiagen). The primers for the target genes are listed in **Table 1**  Sequences of human primers used for real-time PCRFGF2FGF7FGF10MMP1MMP2MMP3TIMP1TIMP2TIMP3β-actinGAPDH18s rRNAβ2-microglobulinTBP
Genes (11): FGF10 FGF2 FGF7 GAPDH MMP1 MMP2 MMP3 TBP TIMP1 TIMP2 TIMP3
